Paper: PMC3124545
Gene lists read by software from the paper's tables and supplementary files (Rummagene). Names were converted to human gene symbols, whatever the organism studied; row order is not kept.

Column: pone.0021600.s004.doc-0-Unnamed_0
Caption: morphological variation of each tribe is assessed quantitatively by the metric disparity (Figure 4B; **Table s4**)  Metric disparity of tribes based on landmark data. (DOC)  Click here for additional data file
Genes (5): AQP1, ERMAP, OXT, SI, SPARC
